Paper: PMC2781749
Gene lists read by software from the paper's tables and supplementary files (Rummagene). Names were converted to human gene symbols, whatever the organism studied; row order is not kept.

Column: btp502.nxml--Gene_name
Caption: least five times in the top 10 across the 48 sets are shown in **Table 2**  Common hub genes identified in 48 gene setsMXI1FADS1RBM4TGFB1BMP7MICACFPFEZ1CLOCK
Genes (9): BMP7, CFP, CLOCK, FADS1, FEZ1, MICA, MXI1, RBM4, TGFB1
